Paper: PMC10333456
Gene lists read by software from the paper's tables and supplementary files (Rummagene). Names were converted to human gene symbols, whatever the organism studied; row order is not kept.

Column: mmc4.xlsx-paper_hsa_mouse_circ_2-Supporting_Table_S4_Synchronously_upregulated_or_downregulated_circRNA_in_both_GSE107009_and_PRJAN516555
Caption: Multimedia component 4
Genes (18): ADAMTS6 ADAMTSL3 AKAP13 CORO1C CPEB3 DCAF6 DIP2A FTO KATNAL1 LARGE1 NPR3 PAPPA RPRD1B SFMBT2 SNX5 SOX6 STT3A ZMYM2

Column: mmc3.xlsx-paper_de_lnc_anno-Unnamed_12
Caption: Multimedia component 3
Genes (154): ABI3BP ACACA ACSL4 ACTR6 ADAMTS6 ADAMTSL3 ADK AFF2 AKAP13 AKT3 ALG8 AMBRA1 AMOTL1 ANK1 ANKRD27 ANKS1B APPL1 ARHGEF28 ARPC1B ASPHD1 ATRNL1 BAZ1A BBS4 C2CD3 C3 CASP2 CCDC7 CDK14 CEMIP CEP72 CNOT1 CNST CORO1C CPEB3 CPSF6 CYP24A1 CYP26B1 DCAF6 DIP2A DMC1 DNAJB6 DOCK4 EIF3A EPB41L4B EPSTI1 FANCD2 FASTKD1 FAT1 FAT3 FIP1L1 FLCN FTO GSK3B HAUS4 HERC4 HERC5 HSPG2 IFI6 INTS12 ITGA11 JAK2 KATNAL1 KDM1A KDM3B KLHL21 L3MBTL4 LARGE1 LMF1 LMO7 LRBA LRRFIP1 MARK2 MCC MGLL MORC3 MTMR14 MTR MYO1C NEDD8-MDP1 NINL NOS2 NPR3 NSD3 NTRK2 NUMB PAPPA PDCD6IP PDE4B PDE4D PGD PIK3R3 PKNOX2 PLEKHA4 POLI POM121 PPFIBP1 PRELID3A PRICKLE2 PRPF6 PRRC2B PRRX1 RELB RICTOR RNF121 RNF19B RNF213 RNGTT ROR2 RPRD1B SEMA3A SEMA3C SERPINE2 SFMBT1 SFMBT2 SFXN1 SIPA1L1 SLC39A8 SLC7A2 SMOC2 SNED1 SNX5 SOBP SOD2 SOX5 SOX6 SPTAN1 STT3A STX17 SYNE1 TBCE TBCK TCF4 TECPR1 TMTC1 TOM1L1 TRAPPC9 TRPC4AP TSNARE1 TTLL1 TYW1 UBAP2 UBE2C UBE2D2 UBR5 WARS1 WDFY1 XPO1 XXYLT1 ZMYM2 ZMYND11 ZNF124 ZNF133 ZNF148 ZNF638
